Paper: PMC9318404
Source: Rummagene, which extracts columns of genes from supplementary tables. Genes are given as human symbols even where the study used another organism, and not in the table's order.

Column: viruses-14-01473.nxml--Sample_ID
Caption: different Lacaune and Sarda breed sheep flocks and in one Sarda goat herd (see **Table 1**)  Sampling plan. The table reports metadata on the Italian ORF virus strains resulting from epidemics on Sardinian farms analyzed in the present study. GenBank accession number: GB #S21S30S27S6S10S15S19
Genes (5): FAU, RPS15, RPS19, RPS21, RPS27
